Paper: PMC7426632
Gene lists read by software from the paper's tables and supplementary files (Rummagene). Names were converted to human gene symbols, whatever the organism studied; row order is not kept.

Column: bsr-40-bsr20201427.nxml--Gene
Caption: the 7 genes from which the risk scores model was constructed is shown in **Table 5**  Detailed information of the seven genes that build the risk scores modelPPARGC1AP4HA1STC2ANKZF1DLATG6PC2GPC1
Genes (11): ANKZF1, DLAT, ENO2, ENO3, G6PC2, GPC1, IDUA, P4HA1, PPARGC1A, PPFIA4, STC2

Column: bsr-40-bsr20201427.nxml--id; bsr-40-bsr20201427.nxml--Official_Symbol
Caption: the 7 genes from which the risk scores model was constructed is shown in **Table 5**  Detailed information of the seven genes that build the risk scores modelPPARGC1AP4HA1STC2ANKZF1DLATG6PC2GPC1
Genes (7): ANKZF1, DLAT, G6PC2, GPC1, P4HA1, PPARGC1A, STC2
